Paper: PMC4042851
Gene lists read by software from the paper's tables and supplementary files (Rummagene). Names were converted to human gene symbols, whatever the organism studied; row order is not kept.

Column: rsob140045supp1.docx-0-
Caption: Supplementary Table 1
Genes (49): RPL10, RPL11, RPL13, RPL14, RPL15, RPL17, RPL18, RPL19, RPL21, RPL22, RPL23, RPL24, RPL27, RPL28, RPL29, RPL3, RPL30, RPL31, RPL32, RPL34, RPL35, RPL36, RPL37, RPL4, RPL41, RPL5, RPL6, RPL9, RPS10, RPS11, RPS12, RPS13, RPS14, RPS15, RPS16, RPS17, RPS18, RPS19, RPS2, RPS20, RPS21, RPS29, RPS3, RPS4X, RPS5, RPS6, RPS7, RPS8, RPS9
